Paper: PMC4580625 (part 8 of 22)
Source: Rummagene, which extracts columns of genes from supplementary tables. Genes are given as human symbols even where the study used another organism, and not in the table's order.

Column: pone.0138726.s006.xlsx-Immune_molecular_modules-CD44_mod
Genes (100): HADHA NOL3 PHAF1 SLC36A4 SERP1 TCAIM NCKAP5L IRAK3 C1orf162 SMARCD3 SMPDL3A ADGRE1 DUSP3 FLVCR2 LTA4H ADAM9 CTSA ALDH3B1 GAPDH ANXA1 HK1 EXT1 GLTP DNASE1L1 SCPEP1 ACER3 CAST MGST1 ERLIN2 GALNT2 GNA15 FAM20C SLC25A40 S100Z PELI3 CMTM4 DIAPH2 PNPLA6 FAM151B ITFG1 PDGFC SGMS2 EMILIN2 PKM UNC5A LYPLA1 COLGALT1 PIWIL4 SGK3 VIM ANXA5 ARL8B MMGT1 VAMP7 ALDH2 UBE2K METTL9 TMEM167A SDHC CD68 TRPS1 GAS7 APLP2 MAN2B1 ANKRD50 LEPROT SUMF1 KIAA0930 TRPM2 RHOU DPYD SORT1 MFSD1 OTULINL GBGT1 SERPINB8 SLC25A24 TBC1D8 TMX1 RAB32 ENO1 SLC24A4 TPP1 SH3BGRL KCTD12 TP53I3 HK3 GNS APP ACVR1B CTSB MAP2K1 COPA TBC1D2 HGF COQ2 TNFSF13 UPP1 CD44 MS4A6A

Column: pone.0138726.s006.xlsx-Immune_molecular_modules-CD46_mod
Genes (99): CHMP3 CTBS OSBPL2 PTEN RNF149 NBR1 KIAA0232 SEC14L1 SRPK2 ITM2B C3orf62 TECPR2 UBE2W VMP1 SLC6A6 EGLN1 CPPED1 FOXO4 MXD1 USP15 NEDD9 PIP4P2 OSGIN2 NPEPPS PHF20L1 TNFRSF10C WIPF2 SOD2 ZNF674 PTPRC N4BP1 CYRIB DOCK5 SUSD6 ACAP2 CSF2RB RNF19B CFLAR LRP10 ARHGAP27 RASSF3 ST8SIA4 MSL1 PAK2 NUMB HSDL2 PPP4R1 USP4 MAP2K4 ZDHHC18 LAMP2 ACTN1 FMNL1 TUT7 USP32 CANT1 STAG2 RYBP UBN1 DENND3 DENND5A ZNF267 RALB PREX1 NRDC PKN2 FAS RAF1 TMEM71 STX3 CD46 LRRK2 PICALM BEST1 MEGF9 PBX2 STAT3 NEK7 ARHGAP26 NAB1 SPAG9 LYN MNDA TMEM154 UIMC1 CARD8 REPS2 CYB5R4 UBR2 ANKRD13A CXCR2 ABHD5 F11R RP2 STK40 RAB11FIP1 RBM23 TMEM43 WIPF1

Column: pone.0138726.s006.xlsx-Immune_molecular_modules-CD47_mod
Genes (97): SEPSECS DENND11 SRSF11 MTERF1 NUP160 KNTC1 AGL CHIC1 ZXDB TUBGCP4 RUFY2 ZNF141 UHRF2 CASD1 CARD11 C5orf24 ZNF525 UNK TARDBP KRABD5 PARP15 SLC38A1 CHTF18 PRPF39 RTTN INTS6L ZNF549 MMS22L ZNF527 EXOG ZNF841 PLEKHA1 CAPRIN2 VPS13A FBXO3 GPAM ZNF83 ZKSCAN8 PCSK7 STIM2 ARHGAP12 SLC25A45 OFD1 PRP4K ZGRF1 KPNA5 ATAD5 TMEM161B SRSF10 CCDC14 ZNF251 SIDT1 TUT4 WDR35 ZNF789 TBC1D32 ZNF461 CD47 TTC14 ZNF585B DCAF16 CREBZF PEX1 ZNF432 UBR1 ZNF529 NHLRC2 NAA40 ALG10B ETAA1 CEP290 ARGLU1 WRN DDHD2 IFT80 ITPR3 SETD4 MSTO1 DDHD1 FANCM CTC1 ANKRD36 ZRANB2 SLC39A10 DHX36 SIKE1 RAD18 CCL28 ZNF829 ZNF548 DZIP3 MDC1 DMTF1 G2E3 ZNF354C ATP6V0A2 FKTN

Column: pone.0138726.s006.xlsx-Immune_molecular_modules-CD48_mod
Genes (100): NDUFC1 NDUFS5 EIF3H PQBP1 MRPL57 EIF3K TMEM256 COXFA4 MRPS35 MCUB PAFAH1B3 TMSB10 EIF3M ERGIC3 HIGD2A SELENOH MDH2 TMEM141 DRG1 CCT8 LSM4 PPA1 TMEM14B NDUFAB1 ATP5PO NDUFB11 ATP5MC2 ATP5MC3 CRLS1 ANP32B BTF3 ATP5MG MRPL43 C1QBP NDUFAF2 ADSL POLR1D CD48 APRT HIKESHI PPP1R14B CLNS1A HPRT1 RPS27L ZNF277 RTRAF SPCS1 PSMG2 NACA ATP5PD SKIC8 CAMTA1 MRPL23 ATRAID COX7A2L MDH1 QDPR TOMM22 COX16 COX6C FDX1 ECSIT TPT1 ESD KARS1 XRCC6 NENF MRPL45 MRPS7 EIF3G C19orf53 MICOS13 UQCRH ALKBH7 FXYD5 ABRACL COPS9 MRPS33 ATP5F1D EIF3D COX7C PYURF GTF3C6 TBCA ATP5F1A MYG1 UQCRB NSMCE1 ZSWIM7 PFDN5 MRPS24 EIF3F NDUFS4 NDUFB9 RPS24 BZW2 EDF1 TXNL4A RGS10 LCMT1

Column: pone.0138726.s006.xlsx-Immune_molecular_modules-CD5_mod
Genes (82): INPP4B TJP3 CAMK4 SLC22A17 CD3E MAN1C1 LEF1 SNPH SPOCK2 IL7R ICOS AMIGO1 TMEM116 CD3G PLEKHB1 ENO2 NCOR2 LMTK3 CD28 GCNT4 SIRPG TCF7 CFAP36 FLT3LG ACSL6 DPP4 CCR4 AQP3 CCDC85C TC2N LDHB BICDL1 IFT38 TBC1D4 BCL11B EEIG1 RNF157 CDR2 NOS3 CD6 BAG3 TRAT1 ITM2A CD3D CD5 ADAMTSL5 FAAH2 TSPAN18 CD2 PBX4 TLE2 CDC14A LRFN3 ST8SIA1 FBXL16 VSIG1 RHPN1 HID1 HPCAL4 GOLGA7B EPHX2 ATP8B2 RRS1 TTC39C TCEA3 THEM4 LRIG1 WNT7A TESPA1 MLLT3 TRIM46 HAPLN3 DGKA TRABD2A RCAN3 PPP1R3F MAL TNFRSF25 MORC4 FAM241B UBASH3A HABP4

Column: pone.0138726.s006.xlsx-Immune_molecular_modules-CD52_mod
Genes (100): RPL8 RPS11 RPL27 MRPL24 SELENOH ECSIT NENF MRPL52 EBAG9 UQCRH RPL11 SMDT1 SNRPD2 MRPS21 RPL36 YIF1A RPL35A RPS8 PRMT1 RPS19 APRT PUS1 HAUS1 RPS5 MRPL11 RPS20 POLD2 RPL12 BTF3 RPL23 USE1 NACA C1QBP UBE2N DNPH1 RPL29 RPS16 MICOS13 RPLP0 RPL13A PIGP LSM7 RPLP1 APEX1 METTL5 RPS10 RPL28 RPS2 GADD45GIP1 NME2 RPL38 SMARCB1 RACK1 PHB2 EIF3D ALG8 RPL37A RPL30 RPS7 TIMM9 EIF3K HINT1 ATP5PO COX7C NOPCHAP1 PPP1R14B RPL27A NHP2 MRPL40 RPL26 RPL15 SNRPA HIKESHI RPL18A ATP5MC1 COX4I1 SHMT2 EIF3F RPL19 YDJC RPL35 BOD1 PPIA CD52 CCNQ RPL37 LYRM4 TMEM256 SRM NDUFB11 RPS24 NAP1L1 RPL7A VMA22 RPS23 BCAT2 RPL18 CHCHD10 RPS15 STOML2

Column: pone.0138726.s006.xlsx-Immune_molecular_modules-CD53_mod
Genes (100): MSRB1 ACTR3 RAB7A GCA SDF2 C1GALT1C1 TMEM50A GPR108 NFYC PAK1 CAPZA1 ARPC5 IL10RB MBOAT7 CYB5R4 TSG101 CCPG1 CAP1 RAB11A CPQ NRDC PRKCD SDCBP UBE2R2 RGS19 SLCO3A1 LYN JPT1 COP1 GSN CKLF BID SQOR PPP4C YIPF3 CNN2 RARA HTATIP2 TSEN34 LAMTOR3 DEDD PRR13 HCLS1 ARPC3 ATP6V0E1 CLIC1 FCGR2A LAT2 HCK TNFRSF1A SUPT4H1 LY96 NCF4 PFKFB4 FPR1 FBXL5 APOBR CD53 RASGRP4 DNTTIP1 MXD3 MOB3A YIPF1 IGSF6 STX10 TMEM59 WBP2 GMPR2 OSTF1 TAF12 IFNGR2 RTF2 RTN3 TMBIM4 PTPN6 VAV1 LSP1 PLEKHO2 NOP10 VASP UBAP1 GPSM3 TALDO1 CHMP2A LRRC25 NCF2 HSD17B11 WAS S100A11 CAPZA2 ZMAT2 LYRM1 GNB2 ARL11 ARRB2 RALB SPI1 TFE3 RNF149 ATG3

Column: pone.0138726.s006.xlsx-Immune_molecular_modules-CD55_mod
Genes (100): ACTR2 SERPINA1 PGS1 RASGRP4 PRKAR1A IFNGR1 SPI1 HCLS1 TMUB2 LILRB3 CD55 BCL6 PYGL HNRNPH2 RTN3 CYB5R4 GNB2 UBAP1 SLC9D1 VAPA LIN7A C5AR1 RNF141 RAD23B DAZAP2 LCP1 IFNGR2 VASP CCPG1 MBOAT2 FPR1 ARHGEF40 VSIR ZNF787 NUMB IL17RA MAP2K3 ARL8A GRB2 ANP32A FLOT1 PPP3R1 TLR2 RBM47 SEMA4A CHST15 BST1 TIMP2 SLC12A9 RAB7A CKAP4 KLHL2 GBE1 CAP1 DOK3 SNX18 BASP1 TP53I11 RAB31 AGTPBP1 LPCAT2 PHC2 ENTPD1 SH3GLB1 UBE2R2 USB1 VDR NRDC S100A11 ALOX5 CMTM6 LAPTM5 HCK SIRPA PHF21A CAPZA2 TPD52L2 NPL PLIN3 UBTD1 ALDH1A2 SDCBP RBPJ SLC11A1 CSF2RA TMEM127 ARRB2 ZYX CPQ SIRPB1 ATF6 SLCO3A1 SLC49A4 ARL11 PRKCD DEDD FCGR2A ZBTB7B GNAQ SLC22A4

Column: pone.0138726.s006.xlsx-Immune_molecular_modules-CD58_mod
Genes (100): YIPF3 ITGAX SDCBP GIT2 STX3 GMPR2 WAS FBXL5 TALDO1 HNRNPH2 STK38L TMEM50A CYB5R4 NUMB HSDL2 NCF2 BEST1 CYRIB CPQ DNTTIP1 JAML TSEN34 GCA CAPZA2 MXD3 RAB11A PICALM RASSF3 CHST15 COP1 ANP32A RALB HCLS1 CNEP1R1 ARPC2 SH3KBP1 RAB2A CKLF ATP6V1A PTAFR RAB18 C1RL NPL C18orf32 RAB7A RTN3 HCK CD58 IFNGR2 PILRA DHRS7 SIRPB1 ABHD5 HSD17B11 VASP CAP1 PDK3 RTF2 CCPG1 LIN7A TAF12 RAP1A ATOSB PFKFB4 APOBR VMP1 LILRA2 STXBP3 CTBS RRAGD UBE2R2 IGSF6 FRAT1 LRRC25 CD53 CHMP2A TM6SF1 DOK3 FCGR2A PRKAR1A RGS19 PHC2 LAMP2 LY96 PIP4P2 HTATIP2 UBE2D1 RASGRP4 PDLIM7 MCU OSTF1 OAZ2 LCP1 SLCO3A1 TMEM71 NRDC P2RY13 UBXN2B GLT1D1 VAV1

Column: pone.0138726.s006.xlsx-Immune_molecular_modules-CD59_mod
Genes (98): MMADHC ACSL1 ST3GAL4 ZNF438 RGL4 ADM SERPINB1 PRR13 USB1 AQP9 ADGRG3 TAPBP SH3GLB1 MKNK1 CSF3R NARF SBNO2 BMX SLC16A3 MAPK14 LIMK2 GCA JAK3 DHRS13 RNF149 C1RL ARPC5 CYSTM1 TNFRSF1A FLOT1 VASP MSRB1 MXD3 FPR1 KIF3C ANXA3 VAV1 CD53 APBB1IP HSPA1A FCGR2A DYSF GMFG ALPL ALPK1 CCPG1 CNN2 PEAK3 LYRM1 NINJ2 NFE2 GSN PPP1R3D UBE2H GK PPP4R2 CD82 PLIN4 CYBC1 LRG1 RPS6KA1 DGAT2 ATF6 GPSM3 CCDC17 FLOT2 EXOC6 UBAP1 RALB PLIN5 PGS1 EHD1 CD59 TNIP1 ARLN CYTH4 CAPZA1 MBOAT7 SRPK1 RNF10 RAC2 SLC22A4 CKLF MBOAT2 KLHL2 VPS9D1 BASP1 FPR2 ECE1 JPT1 CACNA1E YIPF1 FUT7 TBKBP1 ST3GAL2 NCF4 SLA PHC2

Column: pone.0138726.s006.xlsx-Immune_molecular_modules-CD6_mod
Genes (88): PPP1R3F NIPAL3 RNF157 RCAN3 SNPH HAPLN3 CCDC85C MAL TRAF1 EPHX2 ATP6V0E2 GLB1L3 HPCAL4 LAT TRABD2A CAMK4 RASGRP1 TLE2 HID1 PLEKHB1 TJP3 VSIG1 TESPA1 CDR2 CD5 ENO2 DGKA LRATD2 TCF7 THEM4 TCEA3 FAM241B LEF1 FLT3LG NAP1L3 IL7R AMIGO1 CDC50B CDC14A CD6 INPP4B TMEM116 BICDL1 CD3D MLLT3 IL11RA AQP3 ABCD2 IFT38 CD3E APBB1 TBC1D4 LCK LDHB CD28 TTC39C GCNT4 RHPN1 DPP4 TNFRSF25 ADAMTSL5 LMTK3 SLC2A4RG PLCG1 NMT2 TRIM46 SIRPG CFAP36 LRFN3 FBXL16 ATP8B2 GOLGA7B LRIG1 TC2N LINS1 PBX4 DOCK9 RASGRF2 ANKH EEIG1 ITK ACSL6 UBASH3A HABP4 ICOS SLC22A17 SPOCK2 BCL11B

Column: pone.0138726.s006.xlsx-Immune_molecular_modules-CD63_mod
Genes (100): LILRA5 GBA1 FCGR1A BLOC1S1 MRPL28 MYL6 MCOLN1 TOM1 ARF5 CD63 ACTB OSCAR ANO10 AIF1 NANS SEMA4A ACTR1A PPM1M POR PLP2 TADA3 CAPN1 PYCARD MROH6 BCKDK ARL8A ITGB2 CD300LF SRA1 CKAP4 FHOD1 LAMP1 TRAPPC5 POMP CTDSP1 GRINA RAB1B S100A8 GALK1 SIGLEC7 COTL1 LAMTOR1 FGR LRPAP1 C19orf38 PGK1 GAPDH COPE SYN2 SH3BGRL3 FCER1G RENBP FES PGAM1 MSRA ATP6V0D1 AGPAT2 ZDHHC3 EDEM2 SLC66A2 TIMP1 QSOX1 FERMT3 RHOA CFL1 CINP TWF2 FKBP1A ZBTB47 PSMB3 ARPC1B TSPO TBXAS1 CYBA ATP6AP1 RNF135 LTB4R MGAT1 ACAA1 DRAM1 TXNDC17 ALDOA AGTRAP PLIN3 CAPZB CTSD BRI3 RABAC1 PGD S100A9 ARPC4 RAB32 ZNF787 STXBP2 S100A6 HYAL2 CTSC CLTB ZDHHC12 PRAM1

Column: pone.0138726.s006.xlsx-Immune_molecular_modules-CD68_mod
Genes (100): CD300C CREG1 NID1 LGALS3 ANXA5 MS4A7 LOXL3 NLRP3 CRTAP CD300E RAB34 FUCA2 GLB1 SERPINB8 CTSB STAC3 SRC MITF ANXA2 DUSP6 FBP1 FUT4 UGGT2 SRD5A1 SLC7A7 PLCB3 MTMR11 CST3 PEA15 SLC43A3 PLD3 CYFIP1 ZNF385A CD33 RPS6KA4 NIBAN2 TTYH3 LRMDA UBXN11 CES1 LRP1 CD1D EIF4EBP1 CD86 TNFSF13 ALDH2 DUSP3 CCDC149 FCN1 FXYD6 CSF1R EPB41L3 RNH1 PSAP MAFB COMMD9 LDLRAD3 CD36 MAFG TGFBI KCNMB1 OAF HNMT HEXB LILRB4 DLG4 NAGA MAN2B1 MS4A6A IQSEC2 CD68 TPP1 DIAPH2 ADA2 PLA2G7 ARL8B AP1S2 CPNE8 ERMAP CAMK1 IL17RC RIN1 ITSN1 PLXNB2 ARHGEF10L CPVL PNKD ADAP2 AIFM3 SCARB2 VIM INSR CARD9 RUSC2 TM9SF4 CYBB CNTLN MRAS MPEG1 ADAM15

Column: pone.0138726.s006.xlsx-Immune_molecular_modules-CD69_mod
Genes (95): JUND XKR6 CASD1 TENT5C CCL28 NUP160 SLC2A1 MCPH1 DDHD2 NHLRC2 HIP1R KIAA1328 CEP120 USP45 ZNF383 ADARB1 STIM2 PTBP2 ZNF43 SLC39A10 DCAF4 EIF2AK3 KPNA5 AKAP11 DENND11 TPD52 ZDHHC21 ZNF829 LRCH1 TAF1D TAMALIN DMTF1 ALG13 UST TUT4 HMGN1 ZNF426 CD69 RCN2 BICD1 SINHCAF ERO1B DENND4A TRAF4 ANKRD37 TEX10 HELQ AGBL2 ZNF675 MAP9 PHLPP2 KNTC1 SLC12A2 ZBTB10 PRPF39 SLC30A4 FANCM CATSPER2 SLC25A42 NOC3L N4BP3 N4BP2L1 RPAIN PPP1R16B DNAAF2 EOLA1 RND1 JUN ZNF891 OFD1 CCDC141 RBM26 PARP15 UHRF2 ANKAR ZNF431 RRAS2 ZNF548 RBM38 SIK1 PPM1K RGS1 RIMKLB ZSCAN12 ZNF461 PPP3CC KDM4C ZBTB5 ARHGEF7 NUP88 TRAF5 EIF4A2 SIDT1 MPRIP ZXDA

Column: pone.0138726.s006.xlsx-Immune_molecular_modules-CD7_mod
Genes (97): GZMA ELOVL6 ZAP70 TMEM181 ADA ACOT7 KLRB1 CD7 SIGIRR GZMM MYBL1 PRSS23 RUNX3 SH2D2A HOPX TBX21 TSEN54 MAPRE2 COLQ ABCB1 SH2D1B NPRL2 TTC38 DENND2D CD160 LCN12 TMIGD2 ZFPM1 SYTL2 KLRD1 PAFAH2 SSBP3 CLIC3 NAALADL1 SSX2IP SPON2 GZMB PRKCH PPP2R2B STAT4 BIVM GNLY NPC1 FKBP11 KLHDC4 P3H4 TIMM29 UAP1 PDZD4 SUN2 NKG7 DHRS3 SEMA4C PTPN4 CHST12 AGK PLEKHF1 YES1 TFDP2 VANGL1 CHPF HENMT1 NUDT11 PTGDR CD247 IL2RB KLRC1 TOX LLGL2 RMDN3 ADAMTS10 C1orf21 MATK CTSW SAMD3 KLRF1 PRF1 ADGRG1 TBC1D31 S1PR5 SLFN13 C12orf75 SLA2 AKR1C3 ABHD17A SBK1 DTX3 EBF4 NCALD TXK ARL4C CRY1 PDGFD MVD EIF5A2 PYHIN1 STK39

Column: pone.0138726.s006.xlsx-Immune_molecular_modules-CD72_mod
Genes (94): TNFRSF13C HS3ST1 SNX22 FCRLA CNR2 TSPAN13 HLA-DOB SLC9A7 TOP6BL BTLA CD79B ZDHHC23 TCL1A EBF1 LCN10 E2F5 FFAR1 CD79A BLK NEK8 PIK3C2B SAV1 DTX1 CCDC191 CLEC17A STAP1 CORO2B MYBPC2 ADAM28 BEND5 HLA-DOA FBXO10 PLPP5 QRSL1 TCF4 LARGE2 GNG7 CD22 RALGPS2 BCL7A ABCB4 PTPRK FCRL2 CDCA7L SCN4A FCER2 SMC6 PNOC TCF3 BANK1 KLHL14 MS4A1 CD200 HIP1R TPD52 BCL11A CR2 PKIG QSOX2 DPF3 NIBAN3 PMEPA1 C11orf24 BEND4 IFNLR1 KHDRBS2 MOB3B TAPT1 ZCCHC7 KMO CCDC106 PAWR GGA2 CD72 PAX5 PCDH9 LAMC1 DENND5B P2RX5 DYRK4 RABEP2 TIMELESS DYNC2I2 DERL3 STRBP MTCL1 CD19 AFF3 FCRL1 BLNK LAMA5 LARGE1 FADS3 CRIP3

Column: pone.0138726.s006.xlsx-Immune_molecular_modules-CD74_mod
Genes (97): HLA-DOA EPB41L2 KMO TBC1D9 SNX8 GSTZ1 HLA-DQB2 SWAP70 BCL11A TRAF3 TRIO CCDC106 EAF2 HLA-DPB1 AP1B1 ACSF2 TSPAN33 PTPRO PNOC ARHGAP17 CD83 POU2F2 MYO1E DNAJC10 HDAC9 BTK WDR11 CD74 SESTD1 SYNGR2 RFX5 AMFR TOR3A HPS5 CLMB GPT2 SNX29 PTK2 CD40 TAGLN HLA-DRA CIITA VAV2 BLNK HLA-DMB UVRAG OPN3 C11orf24 TRAK1 RHBDD1 SYT17 PRICKLE1 PAOX HLA-DMA APPL1 FCER2 GUCD1 SYPL1 IRF8 SMARCB1 FGD2 SHMT2 METTL25B MMP17 PHKB CD79A CACFD1 LHPP NIPAL4 MTCL2 DNMBP SNRNP25 DLGAP3 DYRK4 SLC50A1 CD1C CYB561A3 PHETA1 FOXP4 CLCN6 CCDC50 ARHGAP24 CLIC4 ZNF532 MEF2C METTL21A HLA-DQA1 DUS2 SNX2 GNA12 SIDT2 MOB3B DEXI NIPAL2 USP6NL DRAM2 HLA-DPA1

Column: pone.0138726.s006.xlsx-Immune_molecular_modules-CD79A_mod
Genes (92): CNR2 P2RX5 QRSL1 SNX22 DIRAS1 HLA-DOB CLMB PAX5 CDCA7L FCER2 DERL3 BACE2 RABEP2 BLK BCL11A SMC6 HLA-DOA C11orf24 PDLIM1 CD79B TPD52 OSBPL10 CR2 FADS3 PKIG PMEPA1 TCL1A CD19 BEND5 TSPAN33 CD79A CYB561A3 FCRLA NIBAN3 KLHL14 LAMC1 NUP88 ZCCHC7 STAP1 IFT57 RALGPS2 STRBP PNOC GUCD1 MS4A1 SYNPO POU2AF1 KMO VPREB3 AFF3 PAWR BLNK GNG7 ZNF821 CD37 FCRL2 TMEM156 NEK8 LARGE2 CRIP3 ABCB4 SPIB AGPAT5 DENND5B CD72 SEL1L3 BANK1 RAB30 CD40 DYNC2I2 USP6NL PLPP5 DPF3 CLEC17A CCDC32 BCL7A TCF3 FAM3C IGLL5 TOP6BL MOB3B EBF1 CCDC106 E2F5 SAV1 QSOX2 CD22 LARGE1 SWAP70 COBLL1 CPNE5 TSPAN13

Column: pone.0138726.s006.xlsx-Immune_molecular_modules-CD79B_mod
Genes (86): E2F5 SPIB LARGE1 TCL1A ABCB4 CLEC17A AGPAT5 MS4A1 HLA-DOA EBF1 SAV1 FCRLA TPD52 PAWR FCRL2 FADS3 BCL11A CCDC106 CD19 AIDA CNR2 PKIG PNOC CD79A PLPP5 FBXO10 CDCA7L FAABTP CD79B ZNF821 BACE2 PAOX SWAP70 SYBU TMEM156 MOB3B C11orf24 NIBAN3 BCL7A DERL3 PYCR3 LARGE2 RABEP2 POU2AF1 BLNK SEL1L3 IL7 CLMB CPNE5 VPREB3 TOP6BL ZCCHC7 KMO TCF3 CYB561A3 STAP1 GPR18 SNX22 PDLIM1 P2RX5 CRIP3 HLA-DOB BEND5 DYRK4 OSBPL10 FCER2 PPP1R14A QRSL1 CD200 IGLL5 CD72 GNG7 TSPAN33 TSPAN13 FAM3C CR2 BLCAP CCDC32 CD22 BANK1 SYNPO DYNC2I2 PMEPA1 MMP11 STRBP CD40

Column: pone.0138726.s006.xlsx-Immune_molecular_modules-CD80_mod
Genes (93): MS4A1 CELSR1 KCNN4 PNOC EML6 ADAM28 HTR3A SEL1L3 BLNK EBF1 CNR2 RASSF6 SMC6 ADD2 LAMA5 GPT2 BCL11A RALGPS2 PARM1 COCH PHTF2 CD19 KLF8 RASGRP3 CCDC50 ZNF860 GATM TAS1R3 WDR11 AP1S3 TEX9 BEND4 SYBU OSBPL10 PAWR DENND5B COBLL1 WNT16 GGA2 SYNPO SETBP1 TNFRSF13B DNAH8 DYNC2I2 QRSL1 EHD3 POU2AF1 HLA-DOB CD70 FARP2 USP6NL BTNL9 RFX5 SNX22 GEN1 ZNF532 HLA-DOA ACSF2 KCNIP2 SIGLEC6 TCF4 L1CAM ZNF821 FBXO10 CHAD JADE3 BLK COL4A3 TRAF4 GNG7 IL7 BHLHE41 CPNE5 CD40 BANK1 ZDHHC21 SLC37A1 BACE2 FCRL2 SWAP70 TBC1D9 TMEM156 KLK1 COL4A4 ZBTB32 ZDHHC23 JAM3 CD80 SPIB CNNM4 NIPSNAP3B NXPH4 PLEKHG7

Column: pone.0138726.s006.xlsx-Immune_molecular_modules-CD81_mod
Genes (97): CENPH STK25 CCDC92 GSPT2 ZFP82 MRPL39 HRAS ARMCX6 JMJD4 NUP42 RANGRF BLM CAAP1 RAB11FIP3 POLR2M MMAB N4BP2L1 WRAP53 IKZF3 SLC25A42 REXO4 TLE5 LCMT2 FBXW4 UCKL1 PTPRCAP CREB3L4 MIMS1 DDX10 PPP3CC TIMM22 PRIM2 CCDC102A RP9 SIDT1 MTMR2 SLC25A38 PWP1 SERPINI1 NABP2 RAB2B RFC4 MRPL27 ELP5 DPH2 DMPK SLC12A2 UTP3 SMIM19 PTMA CD81 MTERF3 AP5S1 SLC25A4 PDRG1 ZNF195 IMP4 MAGED1 RBBP7 TIGD5 RCN2 RRAS2 ELP6 MVK SPINDOC ALG2 ZNF22 PSMG3 GFER ABHD15 MNAT1 TP53I13 PPIH TMEM64 MRM3 TSLIG3A THOP1 HADH NVL ZNF527 PGAM5 CCNB1IP1 AIFM2 COPS7B MRPL1 TM7SF2 ENDOD1 SAAL1 CA11 PRMT1 ACSS1 VEGFB DVL2 TSR2 YARS2 RNASEH2C FLAD1

Column: pone.0138726.s006.xlsx-Immune_molecular_modules-CD82_mod
Genes (98): SLC16A3 CD82 UBE2H KLHL2 ARL11 RGL4 MBOAT2 CDC123 AMPD3 THOC5 CCDC17 GSN KIF3C HCK NSUN7 TFEB PHC2 ANXA11 MKNK1 PCYT1A YIPF1 BASP1 PFKFB4 NINJ2 ALOX5 ECE1 CNN2 SEMA4A ALDH1A2 TMEM120A IRF2BPL S100A9 NCF4 MICAL1 BMX PEAK3 PLIN5 GMFG TLR8 GABARAPL2 CA4 VAV1 CSF3R MSRB1 TNIP1 CD59 LRG1 PLIN4 CAMKK1 H2BC12 CUL3 LBR CYSTM1 NFYC ZNF438 TP53I11 CKLF GCA UPB1 PYGL CD53 HCLS1 SLC12A9 FLOT1 AQP9 EXOC6 NFE2 FLOT2 FCGR2A C1RL FUT7 GPR160 CEACAM4 FPR2 MBOAT7 PGS1 HSDL2 MMADHC CAB39 SIGLEC10 ALPL FPR1 LILRA6 CSNK1A1L COQ8B ADGRG3 CCPG1 MLLT1 DOK3 RPS6KA1 DGAT2 PADI2 APBB1IP OMG ARPC5 DYSF CYBC1 B3GNT8

Column: pone.0138726.s006.xlsx-Immune_molecular_modules-CD83_mod
Genes (99): FOXP4 MTCL2 HDAC9 HLA-DPB1 RUFY3 TAMALIN RFX5 GANC HLA-DQB1 NIPAL4 PHKB KBTBD8 HLA-DMA CLCN6 FARP2 TAGLN DRAM2 MTSS1 WDR11 SH3TC1 CD74 DNMBP APPL1 DNAJC10 AMFR SESTD1 GNA12 HLA-DMB SNX8 CLCN7 ARHGAP32 ZBTB21 SNX2 MEF2C NIPAL2 DTX4 SYT17 ICOSLG DMXL1 VAV2 CNNM4 CACFD1 DOP1B DLGAP3 FGD2 GUCD1 PTK2 EPB41L2 CCDC6 DUSP5 UVRAG MOB3B TOR3A PIP4P1 SIDT2 SNX29 ZNF532 IRF8 FCHSD2 CAMK2D CCDC50 MMP17 CD83 HES1 HERPUD1 PTPRO SWAP70 TRIO HLA-DPA1 FAM135A ARMH3 NFKBID GRK3 BTK OPN3 SQLE TRAK1 TBC1D9 ARHGAP17 CLIC4 HYCC1 KMO NSUN4 CDC42BPB ARHGAP24 CIITA GABBR1 QTRT2 HLA-DQA1 POU2F2 RHBDD1 USP6NL MIOS GGA2 BCL11A PRKCE CD40 ITPR1 HLA-DRA

Column: pone.0138726.s006.xlsx-Immune_molecular_modules-CD84_mod
Genes (96): SLC7A6 SLC26A11 EMB MAP3K12 FYCO1 PAG1 ABCC1 HELB SGSM2 CAMK4 CD84 CORO2A DCHS1 PRKCA ATP8B2 HBS1L IKBKE DOCK9 MDFIC ERCC6L2 TMEM116 MUC1 MINK1 XPOT RELL2 BICDL1 KIF2A WWP1 NR3C2 LARP1 MVB12B NXPE3 ABCD2 NDST2 SERINC5 NAXD POMT1 TNFAIP3 ADCY3 KIF5C MID2 PCNX2 ARHGAP11A SV2A JMJD7-PLA2G4B THEMIS RASGRF2 NSD2 DPP4 GNAO1 TRAF1 LMNA MAST4 EOGT MTRR ZNF609 CDC14A TRIM46 STYX LRRC8C LDLRAD4 SGTB TMED4 NDRG2 LMLN GLB1L3 MROH1 ZNF862 CDYL2 MSI2 ARHGAP35 TASOR SLC11A2 MLXIP PLCG1 DUSP4 USP46 KCNA3 LMTK3 SEC22C SEC31B IGSF9B SYNE3 CEP85L STX2 SGSH PLXNA1 CELSR3 CASK ATXN7L1 IDE ATP9B USP36 BBS2 MLLT10 SLC7A1

Column: pone.0138726.s006.xlsx-Immune_molecular_modules-CD86_mod
Genes (100): ZNF385A PLXNB2 FCN1 NID1 NEURL1 CARD9 IL17RC COMMD9 DENND6B CRTAP ALDH2 ANXA2 UBXN11 CTSB MPEG1 FBP1 CREG1 SLC43A3 UBE2E1 LRMDA PLD3 DAGLA SLC7A7 RNH1 CD68 AP1S2 UGGT2 SRC CNTLN MFSD2A RAB34 KYNU OAF PID1 EPB41L3 FUCA2 NETO2 NAGA RIN1 SERPINB8 ZNF703 HCCS FXYD6 CD300E CSF1R CCDC149 NIPSNAP2 NIPSNAP3A STARD8 TTYH3 CD33 CST3 ASGR1 EIF4EBP1 CD86 TGFBI PLA2G7 MRAS IQSEC2 PNKD MS4A6A HNMT MTMR11 CPNE8 FGD6 S100A10 BLVRA ADAM15 MAN2B1 COMT STAC3 LGALS3 MS4A7 CPVL CD1D CYBB ADA2 CES1 TSPAN4 ADAP2 CD300C AIFM3 ARHGEF10L PEA15 LILRB4 ATP6V1F KCNMB1 INSR CAMK1 TNFSF13 CTSH TPP1 NAAA RRAS PSAP SRD5A1 MITF KCTD15 RPS6KA4 ALDH1A1

Column: pone.0138726.s006.xlsx-Immune_molecular_modules-CD8A_mod
Genes (82): COL6A2 CCDC184 GFPT2 ASIC1 BICDL1 TTC16 COL5A1 CAMK2N1 JAKMIP1 WNT10B CD3E SFRP5 FCGBP MTFP1 CD8B NELL2 FBXL14 DOCK3 MSC THEMIS PERP CD3D NUCB2 FOXJ1 CD3G PCSK1N LTK KIAA1671 CD248 HAUS3 AMIGO2 FBXO32 GRAP2 ADAM12 PLEKHA5 MACROH2A2 CD8A KIF21A FYCO1 DKK3 KIF19 KLRK1 FLT4 TNFAIP3 DLG3 CFAP20 SPEF2 DAB2IP ATP1A3 LMNA GALNT11 DUSP8 PPM1N TBC1D10A MVB12B ABCD2 STXBP1 SMAD7 KLRG1 NRCAM CXCR3 LYAR DSEL NBL1 METRN HSPH1 LAG3 SLC4A10 PNMA1 GZMK BRSK1 CCL5 CRTAM GNAO1 CEP41 REG4 TPRG1 SPOCK2 GATA6 ARHGEF4 ZNF683 SYNM

Column: pone.0138726.s006.xlsx-Immune_molecular_modules-CD8B_mod
Genes (86): ZNF662 PPM1N PCSK1N DUSP8 PRKAR1B CD3D CRTAM NPAS2 MACROH2A2 ADAM12 CFAP20 NLGN2 BICDL1 ABCD2 SEC14L2 PNMA1 DSEL SLC4A10 SPEF2 FBXO32 HSPH1 CD8B TPRG1 NPM3 TSPYL4 CA6 MTFP1 CEP41 G3BP2 TTC16 NELL2 GATA6 MATCAP2 CD8A FCGBP COL6A1 STXBP1 NAA16 SHANK1 METRN FLT4 MVB12B MXRA8 TBC1D10A MEST TNFAIP3 KLRK1 LAG3 ROBO1 SPEG CCDC184 CD3E GFPT2 PRR5 BRSK1 LYAR PHGDH LTK COL6A2 JAKMIP1 KLRG1 REG4 CCDC78 RBM20 ASIC1 SFRP5 PTK7 DAB2IP THEMIS ARHGEF4 NUCB2 WNT10B HAGHL CAMK2N1 NRCAM GRAP2 FOXJ1 CD248 GZMK APBA2 S100B CXCR3 DKK3 DOCK3 NBL1 EVPL

Column: pone.0138726.s006.xlsx-Immune_molecular_modules-CD9_mod
Genes (98): TMED5 TTC7B ATG101 EREG UTP11 CD151 HGSNAT CTSA RTL8C GPX1 ZBTB7A EGR2 EMP1 PIGS PTGS1 ACTG1 BLVRB GAS2L1 MEX3B FOSL1 ABCC3 GMEB1 PKM IGF2BP2 FSCN1 ASRGL1 SLC35F6 KLF10 PTPN18 TPM4 NRGN ATP1B1 TLNRD1 PNP CD101 TUBB6 CYB5R3 CD9 TOR4A KDELR2 ADRA2B SPRY2 F3 PLEKHB2 PLA2G4A NAB2 PIK3R6 AP2M1 DIPK2A INPP1 NFIX YWHAE PHLDA1 OLFM1 NRROS CYB5D1 VENTX TRPM4 ADO PGRMC1 TXLNA CD14 ARL8B NHSL3 RNF152 NIBAN2 STEAP3 SLC29A1 UBE2Z FAM20C MGLL SRC CLCN5 RUFY1 NRARP F13A1 ABHD8 MMP19 SDC4 HDGF GGTA1 ARSD ABHD16B FAM110A ADGRD1 RRAD SLC35E1 NFE2L3 CXCL3 DUSP3 ASGR2 PSMD2 NREP MFSD2A TMEM158 CLEC5A EFTUD2 BAG6

Column: pone.0138726.s006.xlsx-Immune_molecular_modules-CD93_mod
Genes (99): NDST1 VAMP3 FAM131A PLXDC2 CERS2 GPCPD1 PPM1F CPNE2 ATP11A DGKG TOP3A RXRA MICU1 MANBA ARHGEF11 NUDT16 TMEM127 CYRIA NOTCH2 MAPKAPK3 ARF3 TIMP2 FLII C9orf72 FKBP15 ZBTB47 PRCP BAIAP2 ATG7 SLC16A5 DNAJB12 PRKACA RHOA NPTN IQCE ZSWIM6 KLHL18 DOCK2 MCTP1 CDC42EP4 SIRPD ASAH1 HK2 CD93 ADAMTSL4 RTN4 SPG21 RNF130 PLCB2 ZNF710 MTMR14 MAP3K3 CTNNA1 PPT1 ZNF185 ABR NCSTN CD302 ATP6AP1 SULF2 PTPRE ZMIZ1 GBE1 FGD4 MACROH2A1 KIAA0513 SLC31A2 TRIM8 FKBP1A LILRB2 STRN4 GLIPR1 MICAL2 PSEN1 NACC2 AP2A1 ACP3 CTSS VPS37C LTBR CCDC47 DMXL2 EVI5 TKT LILRA1 GAA KDM1B MAML3 CHP1 AHCYL1 TTLL4 CORO1C CCNY TM9SF2 FKBP9 SLC49A4 CAMKK2 ACSS2 TRIQK

Column: pone.0138726.s006.xlsx-Immune_molecular_modules-CD96_mod
Genes (98): ZNF792 SKAP1 ZMYND11 CALM1 ATG16L1 ZSWIM5 RORA MAGEE1 TBC1D10A TMEM120B CCSER2 RIC8B ARHGEF3 TTC39B DRC2 AK1 PTPN4 ITK EIF5A2 NMT2 SIGIRR DLG3 NPTXR SMG6 BUB3 KIF21A SLC25A15 SPOCK2 PRKCQ PGRMC2 ST6GALNAC6 KLF12 SPEF2 CLSTN1 DENND4C WDR54 NAE1 LAT PNMA1 GALNT12 GRAMD2B ABCA3 EVL CNPY4 PCBP4 NEO1 BCL9L CCND2 TDRKH PIK3R1 DOCK9 GDF11 HAUS6 ZNF831 GATA3 LPIN1 PRKCH CDC25B SFXN1 MLLT3 MCM6 CTSF KIF22 RASA3 HAUS3 RASGRP1 FAM169A KIF3A ABI2 TC2N CD96 GIPC1 NLRC3 USP20 AKT3 MLLT6 TNIK BCR SLC2A4RG TNRC6C CRBN APBA2 CCDC136 TRAF1 POGLUT3 DENND2D STAT4 PPP1R13B ZAP70 EVA1C TSHZ1 C3orf18 FBXO32 NAP1L4 LCK MGAT4A BICDL1 ULK3

Column: pone.0138726.s006.xlsx-Immune_molecular_modules-CD97_mod
Genes (99): UBE2R2 PPP1R18 WAS CCPG1 ITGAX MBOAT7 NUMB VMP1 ANP32A TFE3 F11R XPO6 ARHGAP9 OAZ2 PHC2 SLC19A1 PPP3R1 NCF2 PPP4C RAB35 MYO1F WWP2 ZFAND3 PFKFB4 ACTN1 ADAM8 TOX4 CSF3R MOB3A NPL VASP IP6K1 SLCO3A1 CPPED1 GLT1D1 COP1 MARK2 ZDHHC18 ARHGAP27 MAP7D1 RTN3 CAP1 RAB7A SPI1 LRRC25 NDEL1 ATOSB ARHGAP26 UNC13D CPQ YIPF3 LSP1 PDLIM7 TMEM43 THOC5 MSRB1 TNFRSF1A TALDO1 FMNL1 HCLS1 RARA FCGR2A STK40 MVP ATG16L2 PTAFR RAB11FIP1 RTF2 RPS6KA1 JAML ABTB1 ARHGAP30 NRDC DGCR2 RAC2 GNB2 VAV1 PACSIN2 NFAM1 RNF149 TSC22D4 CANT1 C3orf62 LRP10 STX3 LASP1 RASGRP4 ANXA11 ICAM3 ARAP1 RBM47 WBP2 FGD3 CHMP2A TCIRG1 APOBR LAMP2 HCK DHX34

Column: pone.0138726.s006.xlsx-Immune_molecular_modules-CD99_mod
Genes (100): NAXE C1orf216 PSMD14 DOLPP1 ERLEC1 CACNB1 GPS1 TMEM109 CISD3 EXT2 PSMC3 HMGN3 STX8 SLC35D2 R3HCC1 CALR NDUFS3 FYN CCDC124 PBDC1 PSMC5 TMED10 SLC52A2 SLC43A1 PDIA4 COMMD7 RWDD1 DDOST ARHGAP10 EID2 PREP SLC27A4 SELENOW DAZAP1 SSBP4 GPN1 TMEM160 PCCA NDUFS8 CCDC107 TUFM IAH1 POLR2G ALG5 YWHAQ PTPMT1 SDF2L1 ABHD12 CD99 MBD3 EIF3G ARL2BP EID1 MYDGF PDCL3 YIPF2 COPS6 ACADS EMC10 ZNF428 COMTD1 EBP NUDT19 PHPT1 PLAAT3 RPN2 HSPBP1 XBP1 BCL7C URM1 TSEN15 USP31 AAR2 NDUFB7 ITGB1BP1 PIN1 IER3IP1 LSM4 SSR4 RUSC1 MESD PSMC2 SDHA TMED3 NABP2 GSS DOK2 SNRPC DMAC2 TSPAN17 TRPV2 UBE2Q2 PPM1G KCTD17 ICMT ACAA2 MIF4GD TIMM50 NDUFB2 HCST

Column: pone.0138726.s006.xlsx-Immune_molecular_modules-CDH2_mod
Genes (99): HEY1 ABHD4 MAP2K4 DOCK5 CFAP92 FBXL13 ANXA9 ZFYVE16 MPPE1 ARAP1 KIAA0319 TLR6 PPP4R1 CCDC125 SPAG9 STXBP5 CEP63 EPHB4 SEC14L1 DAPK2 SCAP FBXL20 DRC12 UPF1 ABCA7 RPGRIP1 AOC2 ZBTB34 ADGRE3 ANKRD6 NDE1 ZNF746 TMEM43 RSBN1L CALCOCO1 CYP4F3 USP4 E2F3 SLC6A6 ZNF646 FHDC1 TNFRSF10C ARAP3 IRAG1 MOSPD2 OTX1 RAF1 ABCC5 MAPK13 CASC3 CAMK2G RPGR BOD1L1 TMCC1 KIAA0232 IDS DPEP2 ST6GALNAC2 IGF2R SLC45A4 ATG16L2 IGF1R CDH2 HAL PPP1R12B LRRC4 AHCTF1 C5AR2 CDK19 STAT6 CTDSP2 SUPT20H CASS4 INKA2 REPS2 PREX1 AOC3 MINDY1 VPS8 OSBPL2 PSME3 C3orf62 DHX34 SORL1 XPC MAST3 ABHD5 SYT2 TRPM6 TMEM71 KIF27 MAML1 EPS15L1 AVIL RAB5B SRPK2 PIK3CD SVIL NHSL2

Column: pone.0138726.s006.xlsx-Immune_molecular_modules-CEACAM1_mod
Genes (98): FAM8A1 XRN1 PRKD2 ABI1 NBN SP100 IFI16 TLE4 LYRM1 ZNF200 TAP1 NCF1 RBCK1 TNFSF13B GPBP1 GTPBP2 NADK PIK3AP1 TRIM5 PLSCR1 CASP5 NCOA2 TOR1B MAP2K6 IFT56 FAR2 DISC1 IFIT3 NT5C2 ZBP1 MX2 ADAR CD274 SP110 RSAD2 TNFAIP6 SELL IFIT2 PARP9 IFIH1 IFIT1 DDX60L TDRD7 PANK2 CFAP58 HERC5 KPNB1 UBE2L6 USP25 FMR1 FCGR3B TNFSF10 TRIM21 CHMP5 ZCCHC2 RNF13 APOL2 ZNFX1 SMCHD1 DOCK4 BLTP1 GTPBP1 FFAR2 KCND1 BATF2 DAPP1 PATL1 TRANK1 NT5C3A SHISA5 DTX3L LYSMD2 CEACAM1 SEC24D TRIM25 IRF2 BAZ1A MIA3 SLC5A9 CIRSR RAB8A DHRS9 APOL1 SAMD9 SAMD9L MAP3K5 RIPK1 TRAFD1 CCDC97 GBP2 DOCK8 NUB1 RIGI BLZF1 NTNG2 RPAP3 KIAA0319L NMI

Column: pone.0138726.s006.xlsx-Immune_molecular_modules-CEACAM3_mod
Genes (99): JAML LPAR2 TMEM154 SH2D3C UNC13D UIMC1 ZDHHC18 UBE2B FRAT1 CEACAM3 LRFN1 VMP1 CANT1 CMTM2 VASP MXD3 ATG16L2 PISD VRK3 FRAT2 FGD3 ABTB1 RNF149 DHX34 YPEL3 IP6K1 ADAM8 ZNF230 NPEPPS WBP2 HLA-E R3HDM4 COP1 PDLIM7 NADK LY96 ARHGAP27 HTATIP2 CXCR1 CKLF XPO6 RBM23 NCF4 TMEM71 HSPA1A CSF3R PRR13 CCNDBP1 VAV1 FCGR2A H2AC6 TSC22D4 GK NCF2 TMEM234 RTF2 ST6GALNAC2 STX3 HSPA6 TAF12 TNFRSF1A NRBF2 PPP1R18 MBOAT7 PACSIN2 SIGLEC5 ZMAT2 ABHD3 LRP10 TSEN34 LITAF PFKFB4 FKBPL MNDA RGL2 WAS NDEL1 MXD1 DGCR2 ITM2B GMPR2 MSRB1 SLC19A1 PIP4P2 DNTTIP1 KCNJ15 P2RY13 GPSM3 CASP4 RALB YIPF3 LYRM1 OSBPL2 TDP2 RASSF3 PHC2 ARHGAP25 CXCR2 CNN2

Column: pone.0138726.s006.xlsx-Immune_molecular_modules-CEACAM6_mod
Genes (95): RGS19 DEFA3 MMP25 YPEL3 LITAF SDCBP CIRSR TSPAN2 CAMP CHI3L1 OSBPL2 NAMPT BPI NDEL1 ITPK1 ZNG1F LTF PGLYRP1 LRFN1 YIPF3 GPSM3 ITM2B RTF2 OLFM4 NRBF2 COP1 CASP4 RNF122 RAB21 TSG101 PRR13 ZNF586 R3HDM4 TAF12 EPOR FPR1 TCN1 FCGR3A H4C8 PDLIM2 COL17A1 TSEN34 RAB5A REM2 EVI2B WBP2 SLPI CEACAM8 HSD17B11 UBALD2 SUPT4H1 CDKN2D PRRT4 RBM23 ABCA13 XKR8 CYRIB DEFA4 FCGR3B OTUD5 RARA ANXA11 SH2D3C TMCC1 H2AC6 CHMP2A RNASE3 AZU1 JPT1 UBE2B RNF13 MTHFS DEDD2 N4BP1 CEACAM3 CHIT1 CRISP3 FKBPL NADK TSC22D4 DNTTIP1 CTSG ISY1 MXD1 DHRS12 PPP1R18 CEACAM6 KRT23 ATOSB IFITM2 TMEM71 PAK1 TLE4 MYBPH MNDA

Column: pone.0138726.s006.xlsx-Immune_molecular_modules-CEACAM8_mod
Genes (96): DNTTIP1 EPOR BPI PRR13 LITAF RBM23 RTF2 CEACAM8 CHRNA10 LCN2 LRFN1 ZNF586 CRISP3 PDLIM2 DEDD2 CDC123 CYRIB EVI2B REM2 CEACAM6 OTUD5 OLFM4 LTF INAFM1 CHIT1 H2AC6 RGS19 GCM1 ISY1 PGLYRP1 GPSM3 NDEL1 DEFA3 PPP1R18 TMCC3 YIPF3 ANXA11 KCNJ15 CHMP2A OLR1 TNNI2 RAB21 WBP2 MXD1 ITM2B CASP4 TCN1 ATOSB CIRSR CAMP CTSG COL17A1 IFNGR1 R3HDM4 CHI3L1 TSEN34 SH2D3C H4C8 NAMPT CRK MLF2 TSC22D4 YPEL3 FPR1 UBALD2 SLPI RNASE3 ADAM8 DHRS12 RAB5A JPT1 ITPK1 ABCA13 DEFA4 NRBF2 MNDA KRT23 CDKN2D FCGR2A PRRT4 TSG101 FKBPL TMEM71 TMCC1 SDCBP IFITM2 MMP25 AZU1 OSBPL2 CEACAM3 N4BP1 CPPED1 XKR8 UBE2B COP1 RARA

Column: pone.0138726.s006.xlsx-Immune_molecular_modules-CLEC10A_mod
Genes (99): STAC3 CRTAP GGTA1 FUCA1 TGFBI LGALS3 TNFSF13 AP2S1 SLC27A1 ZNF385A ERMAP FXYD6 CREG1 KDELR1 CD101 CACNA2D3 MRAS S100A10 RTL8C GPBAR1 CPVL LRMDA HCCS PLD3 SLC7A7 CAMK1 G6PC3 ALDH2 RNH1 DENND6B YWHAE NEURL1 FBP1 DPYSL2 RPS6KA4 PRDX1 AP1S2 PLCB3 MGST2 CSF1R PNKD YIF1B CD33 ATP5PB RAB34 CARD9 CD36 TPPP3 MS4A6A TMEM205 MS4A7 RRAS RCAN1 MYCL ADAP2 GPX1 MGST1 CTSB FUCA2 SRD5A1 GSTP1 SMCO4 COMT DUSP3 EIF4EBP1 SLC46A2 CST3 CD86 CD1D SLC43A3 CLEC10A HNMT PID1 NIBAN2 NDUFV3 ANXA2 CD68 AIFM3 FCN1 RIN1 VTI1B CD300C DHRS4 ASGR1 UQCRC1 SEC11A ARHGEF10L EFTUD2 CYFIP1 GAS2L1 COMMD9 SLC39A11 ASRGL1 SLC66A3 HK1 NAGA SLC44A1 ADAM15 ATP6V1F

Column: pone.0138726.s006.xlsx-Immune_molecular_modules-CLEC4C_mod
Genes (95): SMPDL3B ARHGAP25 INKA2 CRACDL KAZN PHOSPHO1 ALKBH4 RGS18 CEP63 MINDY1 TLR6 CUL3 TMCC1 MED25 ZNF701 C3orf62 SCAP PRUNE1 LMBRD1 TMEM71 TRAPPC14 ARAP3 SH2D3C MAP7 F2RL1 KATNBL1 KRT23 STK40 KIAA0319 KIAA0753 USP4 ZNF230 EPOR XKR8 ZFYVE27 SUDS3 AVIL MAP2K4 DAPK2 NPEPPS QTGAL PIGX ANXA9 MTFMT RGL2 AOC3 ADGRE3 CLEC4C CCDC125 ST6GALNAC2 ZNF674 HAL DPEP2 RPGRIP1 LXN TNFSF14 LSMEM1 TIGD3 MANSC1 XPC MOSPD2 MAST3 IKBIP NUP98 RSBN1L PPP2R5A RAB11FIP1 CHIT1 C5AR2 KBTBD7 BANP CDH2 NDE1 CTDSP2 MPPE1 GLI1 IL16 PPP4R1 AOC2 DPF2 ATP6V1B2 MPZL3 OAZ2 STX3 DHX34 NSMAF UPF1 ZNF746 DRC12 VMP1 CCNDBP1 BKGD IRAG1 IRAG2 RUNDC1

Column: pone.0138726.s006.xlsx-Immune_molecular_modules-CR1_mod
Genes (96): CACNA1E FKBP5 FHIP1B SULT1B1 DDIAS DYSF ARG1 NEDD4 SLC9D1 ATP11B NECAB1 OPLAH KREMEN1 PGS1 RAD23B TLR5 MLLT1 ABHD12B ANXA3 EXOC6 AGFG1 PCYT1A CAPN13 ACSL4 ALPL TGFA CAT FBXO30 TMEM260 DACH1 GYG1 GABRR2 BCL6 MYO10 UBE2H KLHL2 KLHL12 RAB27A NAIP TAS2R40 KCNE1 CSNK1A1L TRIM9 XRN2 ATP6V1C1 WSB1 ALOX5 ANKS1A NSUN7 BMX KCNH7 DSC2 PGM2 LILRA6 NLRC4 CARD6 CR1 SIRPA FAM217B DPY19L3 KIF3C RPS6KA3 F5 RNF146 OMG SPATC1 MAN1A1 VNN1 SHOC1 IL18R1 PHKA2 MAPK14 SRPK1 GALNT14 MKNK1 CAB39 MGAM TMEM165 SIGLEC9 CERT1 RALGAPA2 TMEM33 PGD FAR1 AMPD3 DICER1 SLC2A3 CMTM1 CLEC4D TLR8 KIF1B SH3GLB1 PPP4R2 ASPH PYGL PLB1

Column: pone.0138726.s006.xlsx-Immune_molecular_modules-CR2_mod
Genes (90): TPD52 ZNF860 MOB3B SNX22 MTCL1 FCRL1 CR2 PMEPA1 TCL1A CD22 KLHL14 DIRAS1 RAB30 EBF1 QRSL1 KMO HLA-DOA TOP6BL SWAP70 STRBP BANK1 LARGE1 TSPAN13 USP6NL SLC9A7 GGA2 BTLA FADS3 CD19 HIP1R PAWR E2F5 CCDC106 AFF3 CDCA7L RALGPS2 ABCB4 TNFRSF13C FCRL2 CD40 TCF4 PLEKHG1 PIK3C2B CYB561A3 ITPR1 SCN4A SEL1L3 CLEC17A QSOX2 LARGE2 PAX5 CD72 AGPAT5 DPF3 FCRLA LAMA5 BLNK PTPRK PNPLA7 FCER2 NIBAN3 MYO1B MACROD2 DTX1 CD79A NEK8 DENND5B ZCCHC7 PLPP5 BEND4 BEND5 COBLL1 SMC6 BCL11A SIPA1L3 CXCR5 CNR2 SCN3A ZDHHC23 MS4A1 KHDRBS2 SAV1 BCL7A DERL3 GNG7 STAP1 LAMC1 AHNAK2 PKIG POU2AF1

Column: pone.0138726.s006.xlsx-Immune_molecular_modules-CRTAM_mod
Genes (97): RGCC LSM4 XBP1 CIAPIN1 ZBED3 CYP4F22 BMP1 GPR35 SFRP5 REG4 FLT4 PYGB RYR1 CDK18 MEST NUS1 GAR1 ASIC1 GALNT11 COXFA4 MRPL47 AAR2 NDUFA6 APOL3 GZMK POMGNT2 ANTKMT AVPI1 SDC4 NELL2 CRTAM DGCR6 CDCA4 BRSK1 GTPBP4 SURF2 ABHD12 SDF2L1 ASTL CDK20 STRAP ME1 CD248 DCTN6 SLC25A33 PSMA1 RGS10 PTK7 IL4I1 SFMBT2 PBDC1 NDUFS5 DUSP2 KLHL26 PHYH NUP93 YWHAQ CLEC11A SNAPC2 QDPR GSS MACROH2A2 NUDT19 SNRPC IRF2BP2 SLC4A10 LYAR CEP41 TIMM23 STX1A CD8B RING1 ATP1B3 EMC10 MVB12B MSC CCR5 THUMPD3 CALR TCEAL3 KLRG1 A1BG USP31 NRCAM DKK3 CD8A PRXL2C RPN2 MRPS15 ATP5MC3 PUF60 SSR4 SLC35D2 HCST RCN1 FDX1 CLIP4
